Paper: PMC12485193 (part 1 of 2)
Source: Rummagene, which extracts columns of genes from supplementary tables. Genes are given as human symbols even where the study used another organism, and not in the table's order.

Column: 41467_2025_63752_MOESM6_ESM.xlsx-CTL_Driver_Genes-Cluster_0
Genes (96): ARHGAP18, ARPP21, CACNA1A, CACNA1D, CACNA2D1, CADM2, CCN1, CDH4, CENPE, CENPF, CKAP2, CLMP, CNR1, CNTNAP2, COL1A2, COL9A2, CSMD2, CUX2, DCC, DISP3, DNAH10, DOCK4, DOK6, DPY19L1, DSCAM, EBF1, EGFR, ELAPOR1, ELAVL2, ELMO1, EML6, EPHA3, EPHA5, FGFR2, FOS, FUT9, GRAMD1B, GRIA1, GRID2, HELLS, HES1, HS3ST1, ITGAX, ITPR2, KCNH8, KCNJ6, KCNQ3, KCTD16, KIF14, KIF20B, LRP8, LRRC7, LSAMP, MEIS2, MIS18BP1, MLLT3, MSI2, NDE1, NKAIN2, NRN1, NRP1, NTM, PAG1, PALMD, PDGFRB, PLCB4, PLXNA2, PPP1R17, PPP2R2B, PREX1, PTPRM, RASGEF1B, RASGRP1, RBFOX1, ROBO2, SAT1, SEMA3C, SEMA5B, SLA, SLC17A6, SLC22A23, SLC24A2, SLC8A1, SLIT1, SORBS2, TENM4, THSD7A, TMEM132B, TMOD1, TTYH2, UACA, UNC5D, XAF1, ZFHX3, ZFHX4, ZNF704

Column: 41467_2025_63752_MOESM6_ESM.xlsx-CTL_Driver_Genes-Cluster_1
Genes (98): ADAMTS5, ADAMTSL3, ADGRL3, AFF3, AHI1, ANGPT2, APOLD1, ARHGAP18, ARHGAP44, CACNA1A, CACNA2D1, CADM2, CCBE1, CDCA8, CDH4, CDHR3, CENPF, CLMP, CNTN3, CNTNAP2, COL1A2, COL9A2, CUX2, DLC1, DLX1, DLX5, DMD, DNAH10, DOCK4, DOCK9, DPY19L1, DSCAM, ELAPOR1, EPHA3, FAT3, FLRT2, FOS, FRMD4B, GLRA2, GRAMD1B, GRID2, GRIK1, GRIK2, HAS2, HELLS, HES1, HMGCS1, HS3ST1, HS6ST3, ITGAM, ITPR1, ITPR2, KCNJ6, KCNQ3, LIMCH1, LRRC7, LSAMP, MEIS2, MKI67, MYO5B, NETO2, NRP1, NTM, OSBPL10, PALMD, PLXNA2, PPFIBP1, PPP2R2B, PREX1, PRSS12, PTPRE, PTPRZ1, RBFOX1, RUNX1T1, SAT1, SATB2, SEMA3C, SLA, SLC22A23, SLC24A2, SLC8A1, SMC4, SORBS2, SOX5, SPHKAP, TENM4, TLE1, TMOD1, TOP2A, TTYH2, UACA, UNC5C, UNC5D, VIPR2, XAF1, ZFHX3, ZFP36L2, ZGRF1

Column: 41467_2025_63752_MOESM6_ESM.xlsx-CTL_Driver_Genes-Cluster_2
Genes (98): ABLIM1, ADGRB3, ADGRL3, AFF3, APOLD1, ARHGAP44, ARPP21, CACNA1A, CACNA1C, CACNA2D1, CADM2, CCBE1, CCDC175, CCSER1, CDH4, CDK1, CELF2, CENPE, CENPF, CHRM3, CLU, CNTN4, COL1A2, CSMD1, CUX2, DAB1, DLGAP2, DNAH10, DOK5, DPP6, DSCAM, EBF1, EPHA3, EPHA6, EZH2, FAT3, FLRT2, FRMD4B, GAS2L3, GLRA2, GREM2, GRID2, GRIK1, GRIK2, GRM3, GRM7, GTSE1, GUCY1A1, GUCY1A2, HES1, HS6ST3, ITPR1, KCNJ6, KCNQ5, KHDRBS2, KIF14, KIF26B, LIMCH1, LRRC7, LSAMP, LUZP2, MCTP1, MEF2C, MKI67, MYO5B, MYT1L, NELL2, NKAIN2, OSBPL10, PCDH7, PEX5L, PLXNA4, PPFIBP1, PPP2R2B, PRC1, PRSS12, PTPRE, PTPRZ1, RBFOX1, RUNX1T1, RYR2, SATB2, SEMA3C, SLA, SLC8A1, SLCO3A1, SPHKAP, SYBU, SYT1, TAFA1, TENM4, TMEFF2, TMOD1, TOP2A, TROAP, VCAN, VIPR2, ZFHX3

Column: 41467_2025_63752_MOESM6_ESM.xlsx-CTL_Driver_Genes-Cluster_3
Genes (96): ABHD3, ADGRV1, AKAP12, ANGPT1, ARAP2, ATP13A4, ATP1A2, BMP7, BOC, CELSR1, CFAP54, CHST9, CNTLN, CNTN3, COL11A1, COL27A1, COL4A5, COL4A6, CREB5, CSMD2, DAAM2, DACH1, DCDC1, DIAPH2, DLG2, DNAH7, DOCK1, DOK5, EEPD1, EPB41L4A, FGFR2, FOXP1, FUT9, GLI2, GLI3, GLIS3, GPC4, GRIN2A, GULP1, HEG1, HKDC1, IL33, IQGAP2, ITGA2, ITGA6, ITGB5, KCNMA1, LAMA1, LAMA3, LIPG, LPAR1, LRP2, LRP4, LTBP1, MAGI2, MAP3K5, MAST4, MDFIC, MEGF10, MEIS2, MGAT4C, MSI2, NOTCH2, NPAS3, NTNG1, PALLD, PARD3B, PLCE1, PLEKHG1, PLPP3, PRDM16, PREX2, PTPRM, QKI, RFX4, RHOJ, SAMD4A, SEL1L3, SEMA5A, SHROOM3, SIPA1L1, SLC7A11, SLC8A1, STK3, STK33, TCF7L1, TCF7L2, TLE1, TNS1, UTRN, VCAN, WDR49, YAP1, ZBTB20, ZEB1, ZFHX4

Column: 41467_2025_63752_MOESM6_ESM.xlsx-CTL_Driver_Genes-Cluster_4
Genes (95): ACKR3, ADAMTS5, ADGRL3, ANO4, ARX, ASPM, BCL11B, BMP3, BRINP2, CADPS, CCSER1, CELF4, CEMIP2, CNTNAP2, CNTNAP4, COL11A1, CSMD3, DACH2, DGKB, DLX1, DLX6, EFNA5, ELAVL2, ELFN1, ELMO1, ENTREP2, EPHA5, EPHA6, ERBB4, ETV1, FAM135B, FGD3, GAD1, GAD2, GAS7, GRIA1, GRIA4, GRID2, GRIK3, GRIP2, KCNC2, KCNH8, KITLG, LHX6, LSAMP, MAML2, MOB3B, NAV3, NELL1, NETO2, NPAS1, NPAS3, NRCAM, NRXN3, NTN4, NXPH1, OLFM3, PAPPA2, PCDH17, PDE1A, PDGFD, PDZRN3, PDZRN4, PLA2R1, PLS3, PLXNA4, PROX1, PTPRT, QKI, RIMS2, RIPOR2, RUNX1T1, SCN9A, SDK2, SIAH3, SIPA1L2, SLAIN1, SLC4A4, SLC6A1, SOX6, SP9, ST8SIA5, STXBP5L, SYT1, TENM1, TENM2, TENM3, THSD7B, TMEFF2, TMEM123, TRPM3, XKR4, ZBTB16, ZNF385D, ZNF536

Column: 41467_2025_63752_MOESM6_ESM.xlsx-CTL_Driver_Genes-Cluster_5
Genes (97): ABLIM1, ADAMTS9, ADAMTSL3, ALCAM, ANK3, ANO3, ANO4, ARHGAP20, C8orf34, CACNA1C, CACNA1D, CADPS, CALN1, CCBE1, CDH10, CDHR3, CDK1, CELF2, CENPF, CHRM3, CNTN4, CNTNAP2, CNTNAP3, COL12A1, CSGALNACT1, CSMD1, DAB1, DCC, DLGAP2, DOK5, DPP6, DYNC1I1, ENTREP2, FNDC1, FOXP1, FRMD4B, GABRB1, GREM2, GRID2, GRIN2B, GRM7, GUCY1A1, GUCY1A2, HELLS, HS3ST5, IGSF21, ITPR1, KCNMA1, KCNQ5, KHDRBS2, KLHL14, LDB2, LIMCH1, LINGO2, LRFN2, LRRC4C, MCTP1, MDGA2, MYT1L, NEBL, NECAB1, NELL1, NELL2, NKAIN2, NTM, NWD2, OPCML, PCDH11X, PCSK2, PDZD2, POU6F2, PPFIBP1, PRICKLE2, PTN, PTPRE, PTPRK, PTPRZ1, RAPGEF5, ROBO2, RSPO3, RYR2, SDK2, SEMA3E, SGCZ, SHISA9, SIAH3, SLC26A4, SLC2A13, SLCO3A1, SYBU, SYN3, SYT1, TAFA1, THSD7B, TNR, ZNF385B, ZNF804B

Column: 41467_2025_63752_MOESM6_ESM.xlsx-CTL_Driver_Genes-Cluster_6
Genes (96): ADGRL3, ANGPT2, ARX, BCAN, BCL11B, BMP3, CACNA1C, CALB2, CCSER1, CDH10, CELF4, CEMIP2, CHD7, COBL, CSMD3, DACH2, DCLK2, DGKB, DLX1, DPP6, DYNC1I1, ELMO1, EPHA4, EPHA5, ERBB4, EZH2, FGD3, FREM2, GAD1, GAD2, GLRA2, GRIA1, GRIK2, GRIP2, ITGA6, KCNH8, KIRREL3, KITLG, LHX6, LSAMP, MAGI1, MED12L, MEIS1, MOB3B, MSI2, MYO3A, NAV3, NETO2, NPAS1, NPAS3, NR2F2, NR3C2, NRCAM, NRXN3, PBX3, PCDH11X, PCDH17, PCDH9, PDZRN3, PDZRN4, PLA2R1, PLEKHH2, PLS3, PLXNA4, PRKCA, PROX1, QKI, RASGEF1B, RIMS2, RIPOR2, SDK2, SEMA5B, SIPA1L2, SLAIN1, SLC2A13, SLC4A4, SLC6A1, SLIT1, SORCS3, SOX6, ST18, ST6GALNAC5, ST8SIA5, STXBP5L, SYT1, THRB, THSD7B, TMEFF2, TMEM123, TNR, VCAN, ZBTB16, ZBTB20, ZNF385D, ZNF536, ZNF704

Column: 41467_2025_63752_MOESM6_ESM.xlsx-CTL_Driver_Genes-Cluster_7
Genes (91): ABHD3, ANLN, ARHGAP42, ATAD2, BLM, BRCA1, BRCA2, BRIP1, CCDC150, CDC25C, CDK6, CEMIP2, CENPK, CENPU, CEP152, CHD7, CHST9, CIT, CKAP2L, CNTLN, COL9A1, DACH1, DCLK2, DGKB, DHRS3, DIAPH3, DTL, E2F2, E2F7, EPHA4, EXO1, EZH2, FAM111B, FANCI, FGD3, FOXP1, FOXP2, FREM2, FUT9, GLI2, GPC6, GRIK3, HEG1, IQGAP3, KCNN2, KIF15, KIF24, KIF26B, KITLG, MAGI1, MDFIC, MED12L, MELK, MMS22L, MOB3B, MYBL1, MYO1B, MYO3A, NDC80, NEIL3, NFIA, NRXN3, NUSAP1, PBX3, PCLAF, PLXNA2, POLQ, QKI, RFC3, RORB, RRM2, RTKN2, SEMA5B, SGO1, SIPA1L1, SOX5, SOX6, ST18, ST6GALNAC5, STK3, STK33, SYNE2, TACC3, UTRN, WDHD1, WDR62, YAP1, ZBTB20, ZEB1, ZFHX4, ZNF704

Column: 41467_2025_63752_MOESM6_ESM.xlsx-CTL_Driver_Genes-Cluster_8
Genes (96): ABLIM1, ADAMTS6, ADAMTSL3, AFF3, ANK3, ANKRD33B, ANO4, ARHGAP20, ARHGAP44, ATP2C2, BACE2, BCL11B, C8orf34, CACNA1C, CACNA1D, CACNA2D3, CADPS, CALN1, CARMIL1, CDH6, CLSTN2, CNTN1, CNTNAP5, COL1A2, CSMD1, CSMD3, DAB1, DMD, DOCK10, DOK6, DPP10, DYNC1I1, EFNA5, ENTREP2, FAM135B, FOXP2, FRAS1, GABRG3, GAS7, GNAL, GREM2, GRIK3, GRIN2B, GRM3, GRM5, GUCY1A2, HS3ST4, HS3ST5, IGSF21, JCAD, KAZN, KCNMA1, KCNQ5, KIAA1217, LDB2, LINGO2, LMO3, LRP1B, MCTP1, MDGA2, MEF2C, MEGF11, MTUS2, MYO5B, MYT1L, NELL2, NPAS2, NTRK2, OCA2, OPCML, OSBPL10, PCDH7, PCSK5, PDE8B, PDZD2, PEX5L, PLEKHH2, POU6F2, PRICKLE2, PTPRZ1, RGS6, ROBO2, SH3D19, SHISA9, SLC24A2, SLC35F3, SLCO3A1, SLIT1, SORCS1, SYN3, TENM1, THSD7A, TMEM178A, TNR, UNC13C, ZNF385B

Column: 41467_2025_63752_MOESM6_ESM.xlsx-CTL_Driver_Genes-Cluster_9
Genes (90): ADGRB3, ADGRV1, ANGPT2, ANK3, ANO4, ARHGAP42, CA12, CACNA2D1, CDK6, CHD7, CLMP, CNR1, CNTN3, COL1A2, COL4A5, COL4A6, CRHR2, DISP3, DOK6, ELAVL2, ELMO1, EML6, EOMES, EPB41L4A, EPHA3, EZH2, FOXP2, FSTL1, GLI2, GPC6, GRAMD1B, GULP1, HEG1, HMGCS1, HS3ST1, ITPR2, KCNJ6, KCNQ3, KCTD16, KIF26B, LRP8, MAGI1, MED12L, MEGF10, MEIS2, MLLT3, MSI2, NFIA, NLGN1, NRCAM, NRN1, NTM, PARD3B, PAX6, PCDH7, PLCB4, PLCE1, PLXNA2, PON2, PPP1R17, PPP2R2B, PREX1, PTPRK, PTPRM, RASGRP1, ROBO2, SEL1L3, SEMA5B, SIPA1L2, SLC17A6, SLC1A3, SLC22A23, SLC24A2, SMC4, SMOC1, SORBS2, SOX5, SYNE2, TENM4, THSD7A, TMEM132B, TMEM132D, TTYH2, UNC5C, UNC5D, ZBTB20, ZEB1, ZFHX4, ZFP36L1, ZNF704

Column: 41467_2025_63752_MOESM6_ESM.xlsx-CTL_Driver_Genes-Cluster_10
Genes (98): ABI3BP, ANK3, ANKRD33B, ANO4, ARHGAP20, ARHGAP44, ATP2C2, BACE2, C8orf34, CACNA1D, CACNA2D3, CADPS, CALN1, CARMIL1, CDH10, CDH18, CDH6, CDH9, CLSTN2, CNTN1, CNTNAP3, CNTNAP4, CNTNAP5, COL25A1, CSGALNACT1, CSMD1, CSMD3, DAB1, DCC, DMD, DOK6, DPP10, EFNA5, ENTREP2, FAM135B, FHIP1A, FRAS1, GABRG3, GNAL, GRID2, GRIK3, GRIN2B, GRM5, GUCY1A1, HS3ST4, HS3ST5, HS6ST3, IGSF21, JCAD, KAZN, KCNJ6, KHDRBS2, KHDRBS3, KIAA1217, LINGO2, LMO3, LRFN2, LRP1B, LRRTM3, MCTP1, MDGA2, MEF2C, MLIP, MTUS2, MYO5B, MYT1L, NELL2, NLGN1, NPAS2, OCA2, OLFM3, OPCML, PCSK2, PCSK5, PDE1A, PDE7B, PDE8B, POU6F2, PRICKLE2, PTPRZ1, ROBO2, RYR2, RYR3, SH3D19, SHISA9, SIAH3, SLC24A2, SLC35F3, SLCO3A1, SLIT1, SORCS1, SYN3, TENM1, THSD7A, TLE4, TRPM3, UNC13C, ZNF385B

Column: 41467_2025_63752_MOESM6_ESM.xlsx-CTL_Driver_Genes-Cluster_11
Genes (97): ABLIM1, ADAMTS9, ADAMTSL3, ALCAM, ANK3, ANO3, ANO4, CACNA1C, CADPS, CALN1, CCBE1, CDH9, CDK1, CELF2, CENPF, CHRM3, CKAP2, CLU, CNTN4, CNTNAP3, COL1A2, CSGALNACT1, CSMD2, DAB1, DLG2, DLGAP2, DNAH7, DOCK9, DOK5, DPP6, DYNC1I1, ECT2, EPHA6, FLRT2, GABRB1, GLIS3, GRID2, GRIN2B, GRM7, GUCY1A2, ITPR1, KCNQ5, KHDRBS2, LIMCH1, LINGO2, LMO3, LRFN2, LRRC3B, LUZP2, MCTP1, MDGA2, MEF2C, MYO5B, MYT1L, NEBL, NELL1, NELL2, NKAIN2, NUSAP1, NWD2, PCDH7, PCLAF, PCSK2, PDZD2, PRICKLE2, PRR16, PTN, PTPRZ1, RAPGEF5, RBFOX1, RORB, RYR2, RYR3, SAT1, SGCD, SHISA9, SLC26A4, SLC2A13, SLCO3A1, SPHKAP, SPON1, SYBU, SYNE2, SYT1, TAFA1, TENM1, TGFB2, TIMP3, TLE1, TMEFF2, TNC, TNR, TOP2A, TPX2, UNC5C, ZNF385B, ZNF804B

Column: 41467_2025_63752_MOESM6_ESM.xlsx-CTL_Driver_Genes-Cluster_12
Genes (96): ADGRB3, ALCAM, ANK3, ANO3, AR, ARPP21, BCL11B, CACNA1C, CACNA2D3, CALN1, CARMIL1, CCSER1, CDH9, CELF4, CEP112, CFAP54, CNTN4, CNTNAP2, CNTNAP5, DACH1, DCC, FAT3, FLRT2, FRAS1, GABRB1, GLRA2, GREM2, GRIK3, GRIN2B, GRM3, GRM5, GRM7, GUCY1A1, GUCY1A2, HS3ST4, HS3ST5, IGSF21, IKZF1, KCNMA1, KCNN2, KCTD16, KIRREL3, LDB2, LINGO2, LMO3, LRRC4C, LRRTM3, MED12L, MEF2C, MGAT4C, MLLT3, NECAB1, NELL1, NELL2, NETO2, NGEF, NPAS2, NTRK2, OPCML, OSBPL10, PCDH11X, PCDH11Y, PCSK2, PDE7B, PDE8B, PIK3C2G, POU6F2, PRICKLE2, PTN, PTPRT, RASGEF1B, RYR2, SATB2, SCN9A, SFRP1, SGCZ, SHISA9, SLC35F3, SLC4A4, SLC8A1, SPHKAP, ST6GALNAC5, SYBU, SYT1, SYT10, TENM1, TENM2, TENM3, THSD7B, TMEFF2, TSHZ2, VCAN, XAF1, XKR4, ZFHX3, ZNF521

Column: 41467_2025_63752_MOESM6_ESM.xlsx-CTL_Driver_Genes-Cluster_13
Genes (96): ABHD3, AHI1, AKAP12, ANGPT1, ANOS1, ARHGAP42, ATAD2, ATP1A2, B3GAT2, BMP7, BRCA1, CELSR1, CENPK, CHST9, CIT, COL4A6, CSMD2, DAAM2, DACH1, DHRS3, DIAPH2, DIAPH3, DLG2, DOCK1, DOK5, DTL, E2F2, E2F7, EXO1, FANCI, FAT3, FGFR2, FOXP1, FREM2, GLI2, GLI3, GPC4, GRIN2A, GULP1, IL33, IQGAP2, ITGA2, ITGA6, KAZN, KIF15, KIF24, KIFC1, LAMA1, LAMA3, LPAR1, LRP2, LRP4, LTBP1, MAGI2, MAST4, MCM10, MDFIC, MED12L, MEGF10, MELK, MGAT4C, MMS22L, MRC2, NDC80, NOTCH2, NPAS3, NTN4, NTNG1, PALLD, PARD3B, PLCE1, PLEKHG1, POLQ, PRDM16, PTPRK, PTPRM, QKI, RFC3, RHOJ, SAMD4A, SEMA5A, SHROOM3, SIPA1L1, SOX5, STK3, SYNE2, TCF7L1, UACA, UTRN, VEPH1, WDHD1, WDR62, WWTR1, YAP1, ZBTB20, ZEB1

Column: 41467_2025_63752_MOESM6_ESM.xlsx-CTL_Driver_Genes-Cluster_14
Genes (95): ANLN, APOLD1, ARHGAP11A, AURKB, BUB1B, CCDC150, CCDC18, CDC25C, CDCA2, CDCA8, CDK1, CENPE, CENPF, CENPK, CEP152, CEP55, CIT, CKAP2, CKAP2L, COL4A5, CREB5, DLG2, DLGAP5, ECT2, EPHA4, FOXN4, FOXP1, FOXP2, FREM2, FRMD4B, FSTL1, GAS2L3, GLI2, GPC4, GULP1, IQGAP3, KIF11, KIF14, KIF15, KIF18A, KIF18B, KIF20A, KIF23, KIF24, KIF2C, KIF4A, KIFC1, LSAMP, MAGI1, MDFIC, MELK, MGAT4C, MKI67, MMS22L, MYBL1, NCAPG, NDC80, NDE1, NEIL3, NFIA, NLGN1, NOTCH2, NUF2, NUSAP1, PARPBP, PAX6, PBX3, PLPP3, PON2, PRC1, PRDM16, PRR11, PTPRK, QKI, RRM2, RTKN2, SEMA5A, SFRP1, SGO1, SMC4, STK3, STK33, TACC3, TCF7L1, TCF7L2, TOP2A, TPX2, TROAP, TTK, UACA, WDR62, YAP1, ZBTB20, ZEB1, ZFHX4

Column: 41467_2025_63752_MOESM6_ESM.xlsx-CTL_Driver_Genes-Cluster_15
Genes (98): ADAMTS3, ADAMTS6, ANGPT1, ANOS1, AR, ARHGAP18, ATP13A4, B3GAT2, BMP7, CDH4, CEP112, CHD7, CHST9, COBL, CSGALNACT1, CTXND1, DCDC1, DGKB, DHRS3, DOCK1, DOCK10, DOK5, DPP6, EGFR, ELMO1, ETV1, FAT3, FOXP1, FSTL1, GABRB1, GABRG3, GAS7, GLIS3, GPC4, GRID2, GRIK1, GRM3, GULP1, ITGA2, ITGB5, KCNMA1, KIRREL3, LGR4, LIFR, LMO3, LPAR1, LRIG1, LRP2, LRRC4C, MAGI2, MDFIC, MEGF10, MEGF11, MEIS1, NCKAP5, NEBL, NFIA, NGEF, NRCAM, NTNG1, NTRK2, PCDH7, PCDH9, PDZD2, PDZRN4, PIK3C2G, PLPP3, PON2, PPP1R17, PPP2R2B, PTN, PTPRK, PTPRT, QKI, RFX4, RGS20, RGS6, SATB2, SFRP1, SIPA1L1, SLC1A3, SMOC1, SP110, SPON1, STK3, STK33, TAFA1, TCF7L1, TCF7L2, TFPI, TGFB2, TIMP3, TLE4, TNC, TNS1, TTYH1, WDR49, WSCD1

Column: 41467_2025_63752_MOESM6_ESM.xlsx-CTL_Driver_Genes-Cluster_16
Genes (97): ALCAM, ANOS1, ARPP21, B3GAT2, CACNA1C, CACNA1D, CACNA2D3, CADPS, CCSER1, CDH4, CDH9, CEP112, CHRM3, CLSTN2, CNTN4, DCC, DCDC1, DOK5, DPP6, EFNA5, FNDC1, FRAS1, GABRG3, GLRA2, GRIA1, GRIK3, GRIN2B, GRM3, GRM5, GRM7, GUCY1A1, GUCY1A2, HS3ST5, HS6ST3, IGSF21, KCNN2, KIRREL3, KLHL14, LMO3, LRFN2, LRRC3B, LRRC4C, LRRTM3, MDFIC, MDGA2, MEGF11, MLLT3, NELL1, NELL2, NETO2, NFIA, NKAIN2, NTRK2, NXPH1, OLFM3, PAG1, PAPPA2, PARPBP, PBX3, PCDH11X, PCDH11Y, PCDH7, PCSK2, PPP1R17, PTN, PTPRK, RASGEF1B, RIMS2, SAMD4A, SATB2, SDK2, SGCD, SGCZ, SHISA9, SLC35F3, SLC6A1, SLC8A1, SLCO3A1, SPON1, SULF2, SYBU, SYN3, SYT1, SYT10, TENM1, TENM3, TFEC, TGFB2, TMEFF2, UNC13C, UNC5C, VCAN, VIPR2, XKR4, ZNF385B, ZNF385D, ZNF521

Column: 41467_2025_63752_MOESM6_ESM.xlsx-CTL_Driver_Genes-Cluster_17
Genes (94): ABLIM1, ADAMTS6, AFF3, ANO3, ANO4, ARAP2, ARPP21, C8orf34, CACNA2D3, CADM2, CALN1, CDH6, CHRM3, CLSTN2, CNTN1, CNTNAP5, COL12A1, COL1A2, COL25A1, CSGALNACT1, CSMD1, CSMD3, DAB1, DIAPH2, DMD, DOCK10, DOK5, DOK6, DPP6, DSCAM, DYNC1I1, EFNA5, EPHA6, FLRT2, FOXP1, FOXP2, FRMD4B, FSTL1, GABRB1, GLRA2, GREM2, GRID2, GRIN2B, GRM3, GRM7, GUCY1A2, HS6ST3, KCNN2, KCNQ5, KHDRBS2, KHDRBS3, KIAA1217, KIRREL3, KLHL14, LDB2, LRP4, LRRC7, LUZP2, MAGI2, MCTP1, MDGA2, MEGF11, MYO5B, MYT1L, NAV3, NCKAP5, NELL2, NKAIN2, NWD2, PCDH11X, PCDH11Y, PCDH7, PCSK5, PDE1A, PEX5L, PRR16, PTPRZ1, ROBO2, RYR2, SGCZ, SHISA9, SIAH3, SLC8A1, SLCO3A1, SPHKAP, SULF2, SYT1, TAFA1, TENM1, THSD7B, TNR, TNS3, UNC13C, ZNF804B

Column: 41467_2025_63752_MOESM6_ESM.xlsx-CTL_Driver_Genes-Cluster_18
Genes (99): ADAM33, ADAMTS3, ADGRL3, ALCAM, ANGPT2, ANK3, ANO3, ARAP2, ARHGAP42, B3GAT2, BCAN, CADM2, CENPU, CHRM3, CLSPN, CNTN1, CNTN3, CSMD1, CSMD2, CSMD3, CTXND1, DCLK2, DGKB, DLG2, DOCK9, DPP6, DSCAM, ECT2, FHIP1A, FRMD4B, GAS2L3, GNAL, GRIK1, GRIK2, GRIK3, GRIN2A, GRM3, HAS2, IQGAP3, KAZN, KCNMA1, KCNN2, KLHL14, LRP4, LRRTM3, MAML2, MDGA2, MEGF11, NEBL, NELL1, NLGN1, NR3C2, NTNG1, OPCML, PALLD, PARPBP, PCDH11Y, PCDH7, PDE7B, PDE8B, PDZD2, PDZRN4, PLEKHG1, PLXDC2, PPP2R2B, PROX1, PTN, PTPRT, RASGEF1B, SCN1A, SCN9A, SEMA3E, SEMA5A, SGCD, SGCZ, SH3D19, SHISA9, SIPA1L1, SLC2A13, SLC6A1, SPATA6, ST18, SULF2, TCF7L1, TCF7L2, TFPI, TGFB2, TMEFF2, TMEM178A, TMOD1, TNR, TNS1, TNS3, TPX2, UTRN, WSCD1, ZBTB16, ZCCHC24, ZEB1

Column: 41467_2025_63752_MOESM6_ESM.xlsx-CTL_Driver_Genes-Cluster_19
Genes (95): ABHD3, ADAM33, ADAMTS9, ADAMTSL3, ANGPT2, ANO3, APOLD1, ARAP2, ARHGAP18, ARHGAP26, ARHGAP42, CACNA1C, CALD1, CDH6, CEP112, COL12A1, CREB5, CSGALNACT1, DAAM2, DIAPH2, DLG2, DOCK1, DOCK10, DOCK4, DOCK9, EBF1, ENTREP2, EPB41L4A, FOS, FOXP1, FRAS1, GAS2L3, GLIS3, GRID2, GRM3, GTSE1, GULP1, HEG1, HRH1, IL6R, ITGA2, ITGA6, ITPR2, KHDRBS3, KITLG, LCP2, LIMCH1, LSAMP, MAST4, MDFIC, MEF2C, MYO1B, NEBL, NPAS2, NTRK2, NUSAP1, OSBPL10, PALMD, PCLAF, PDE7B, PDE8B, PDGFRB, PLA2R1, PLCB4, PLCE1, PLEKHG1, PLPP3, PON2, PPFIBP1, PREX2, PRICKLE2, PTPRE, PTPRK, PTPRM, QKI, RAPGEF5, RHOJ, SATB2, SH3D19, SH3TC1, SIPA1L1, SLC38A11, SLC7A11, STK3, SYNE2, TCF7L1, TFPI, TLE1, TLE4, UACA, UTRN, XAF1, ZFP36L1, ZNF521, ZNF804B

Column: 41467_2025_63752_MOESM6_ESM.xlsx-CTL_Driver_Genes-Cluster_20
Genes (98): ABHD3, ADAMTS9, AHI1, ANOS1, ARHGAP18, ARHGAP26, ATP13A4, BRCA2, CACNA1D, CDK6, CEMIP2, CENPF, COL1A2, COL27A1, CSF3R, CSGALNACT1, DHRS3, DIAPH2, DOCK10, DOCK4, EBF1, ELMO1, EOMES, ESCO2, EZH2, FRMD4B, GAB3, GAS2L3, GAS7, GLRA2, GTSE1, GUCY1A1, HMGCS1, HRH1, HS3ST4, IGF1, IKZF1, IL6R, ITGA6, ITGAM, ITGAX, ITGB5, ITPR2, KCNQ3, KHDRBS3, KIF11, KIF14, KIF18A, KIFC1, LCP2, LGR4, LPAR1, LRIG1, MAML2, MAP3K5, MEF2C, MIS18BP1, NDE1, NOTCH2, NRP1, PAG1, PAPPA2, PCDH9, PEX5L, PLCE1, PLXDC2, PREX1, PRKCA, PROX1, PTPRE, QKI, SAMD4A, SAT1, SCN1A, SH3TC1, SIPA1L2, SLC1A3, SLC2A13, SLC8A1, SORCS1, SP110, SPATA6, STK3, SYNE2, TCF7L2, TFEC, TLE4, TMEM178A, TNC, TNS3, UNC13C, UNC5C, UTRN, VCAN, ZBTB20, ZCCHC24, ZFHX3, ZFP36L1

Column: 41467_2025_63752_MOESM6_ESM.xlsx-DS_Driver_Genes-Cluster_0
Genes (91): AHI1, APBB1IP, ASPM, ATAD2, ATP1A2, BLM, BRCA2, BRIP1, C21orf58, CA12, CACNA1A, CACNA2D1, CDH4, CELF2, CENPE, CENPF, CFAP47, CHD7, CLMP, CLSPN, CNR1, CNTNAP2, COL11A1, COL9A1, CUX2, DCLK2, DISP3, DNAH10, DOK6, DPY19L1, ELAVL2, EML6, EOMES, EPHA3, ERBB4, EZH2, FOS, FYB1, GPC6, GRIA1, GRIK1, INTU, ITGAX, ITPR2, KCNJ6, LRP8, LRRC7, MAST4, MEIS2, MLLT3, NLGN1, NOS1, NOTCH2, NRN1, NRP1, NTM, NUSAP1, PALMD, PAX6, PDGFD, PDGFRA, PIF1, PLXDC2, PLXNA2, PLXNA4, PRSS12, RELN, SCN1A, SEMA3C, SEMA5B, SFRP1, SLA, SLC1A3, SLC24A4, SMOC1, ST18, SYNE2, SYT1, TENM4, TFAP2C, THSD7A, TMEM132B, TTYH2, UACA, UNC5D, XAF1, XRCC2, ZFHX4, ZFP36L1, ZFP36L2, ZNF704
